Paper: PMC6295168
Gene lists read by software from the paper's tables and supplementary files (Rummagene). Names were converted to human gene symbols, whatever the organism studied; row order is not kept.

Column: supp_gad.319475.118_Supplemental_Table2_.xlsx-Table_S2-Ensemble_ID
Caption: Supplemental Material
Genes (1352): PRICKLE1 IFT57 ELFN1 BIN3 MRPL50 SFMBT1 BTN3A3 HDAC6 FSD1 SOCS5 FIBIN ZCCHC9 SLC25A23 ELL3 SMIM14 FAM53C HNRNPA3 FAR2 GOLPH3 RARS1 PCGF5 IRS1 CCNI HADH H2BC12 RHBDF2 MATN2 MAGED4B ZNF146 GOLM1 ZCCHC24 ST3GAL4 CTDSPL2 GCLM APOL3 SLC6A9 KCTD12 COMMD9 PARP4 RUFY3 SAE1 PSMD2 SP140L ZNF462 SLC23A2 MPP1 PPP1R9B ALDH3B1 SCG5 BZW2 TRIM16 SOX9 PSMB9 KCNS1 MISO1 PSD3 H2AC6 RMND5B GALNT7 INTS12 HMGCS1 WWC3 LYST NSD2 IFITM1 TNFSF10 LY75 R3HDM2 UBE2G2 KCNS3 NRIP3 PGRMC1 PELP1 ACSL4 ANGPTL2 PSMB8 HDHD5 TBCB PLEKHH3 FUT8 RNFT1 PDZD2 NUP50 SRPK2 PCMTD1 PGAP4 GUF1 ADGRA3 MMS22L SLC15A4 SRRT LONRF1 AMACR PRRX2 CHAF1A NUBP1 TLK1 UBXN2A TYSND1 CSRNP2 SUCO DDIT4L BTG1 R3HCC1 CUTC EPHB1 NIPSNAP1 POU2F2 MRGPRF TTC38 NUP62 PDCD2L KBTBD2 GPC6 ABHD4 MEDAG GLE1 SFRP1 IPO5 CD46 LMCD1 VIM KCNAB2 CDH2 GFPT2 SDCBP TMEM179B ACYP2 MAP4K4 EXOC4 CDC42EP4 FGFRL1 BMP6 ADAM23 PAPOLA DNPEP PAFAH1B3 LGR4 GPRC5A NQO1 CDC42BPB PTK2B TRIP10 CORO2B CPEB4 ADGRG6 TP53I13 XPC COMMD7 DGKI MAMDC2 PELI1 METTL17 TRIL TGIF1 P3H1 PTPRK C6orf132 NHERF2 IL15RA CDH6 NEMP1 PRKACA DCUN1D3 AFG1L TBCK CLDN23 CALM3 SMURF1 HMGB2 TNFRSF14 MCM5 CLGN COL6A6 HTATIP2 SUOX JAZF1 AKR1C2 CD163 VPS54 BPNT1 HYOU1 B4GALT2 MORN4 FBN1 NPM3 CALCOCO2 WDFY1 PROCR ADRM1 SQSTM1 ANTXR1 ITGA8 PNMA1 MCM4 CARHSP1 FUBP1 NEDD1 ZBTB38 NOD2 THBS2 SKIC3 IARS1 DHCR24 PALS1 PGM1 GALNT14 PLPPR4 KRT34 FAM180A SST ARSA LRFN5 AP4B1 MEIS3 CWF19L1 FECH FAM131B ARSI CTNNA1 THYN1 LAP3 XPNPEP1 SMN2 CTNNBL1 ADAM12 VSIR PSMC4 MORF4L2 SFT2D2 TAPBPL CD40 IRAK1 RARA CAB39L NUDT11 MKRN2 RHBDF1 LGALS9 C2CD5 TDRD7 CARD19 LIF CD38 UTP25 CDIPT LPXN VASN CNIH3 GRWD1 WASF1 LDB2 IGSF8 PPIP5K2 SNRK KTN1 TCF7L2 B9D1 CEP104 CPSF1 MAT2B COLEC12 PLA2G4C TGFBI CCDC25 CAMK2G SCP2 ZFP36L1 TCN2 CYP27A1 KIF3C ACVR1 PPFIBP2 SC5D SLC25A28 PLK2 IGFBP3 NCOA7 ITGA7 SLC22A17 ZMYND8 SMCHD1 SSU72 LZTS2 THBS3 SLC26A6 HMGN1 FAM111B MAPKAPK2 TRAPPC1 RAB11FIP3 HACD4 KPNA4 POLD4 PRKD2 OGFRL1 THOC2 ETS2 TBC1D1 P4HB DES SAP130 EHBP1L1 RSRC1 DLGAP4 PLEKHO2 RECK HAPLN3 PPM1E MTA2 PAF1 CYP27C1 KREMEN1 ARRDC4 HEATR5A CKB CORO6 FUCA1 L1TD1 PLAU VCP GLUL LGMN TFAM NLRC5 RGS2 CBLN3 TFPI2 GTF2I CREM MAF SAMD9L EGR2 LARP4B USP28 FBXO10 KDM3A C1RL GBE1 MGAT2 ACKR4 FMO1 TMEM260 ING1 PLOD3 PRKX ST3GAL5 CXCL12 C3AR1 UNC13B TTLL5 TMX3 BMPR1B TAF5L NECAP1 TBX3 NID1 RNF31 TWIST2 GLO1 SLC25A12 PDIA5 AZI2 SPECC1 NR4A1 FHL3 PDGFA GCLC TSNAX COX11 S1PR3 CXXC5 DISP1 HEATR6 LMBR1 B3GALNT1 SREBF2 LARP6 TIMP4 UBE2D2 UTP20 UCN2 BATF2 IL1R1 UNC93B1 SLC40A1 XIRP1 POMGNT1 ACTA2 CLSPN KIF13A CAD A4GALT ABCC9 UBFD1 CNP BLCAP WASHC4 RPS6KA6 DISP2 HPSE UBASH3B DPH7 TMEM62 PPM1H SCFD2 ATXN7L1 GBP1 PDCL3 GRIK2 FABP5 SUMF1 UBL4B MCM7 PTPRN H2AJ INHBA MCU RBMS2 EFEMP2 GBP3 LRRC8C PLPPR2 RGL1 SCRN2 TNFRSF11B TGFB2 ARID5A ARMCX1 GPX7 PPL LIMCH1 MAGI1 KATNB1 ELN RNF167 HTRA1 TMEM123 VSTM4 SPP1 SATB1 PLEKHA8 KYNU ACO1 GALNT5 WSB1 UBN2 TMEM38B ATL1 P4HA1 SMAD4 RBM23 TRIP6 PARP1 USP25 TMOD2 ZNF385D POLR3H TOR2A ACOT7 DOP1A FAM50B POLA2 CLIC4 LMO7 FSTL3 ZNF263 EDN1 ETAA1 SV2A CA8 WNT11 H3-3A AIFM2 GSTM2 RCC2 CCIN TKT FHL1 SCN3A PSEN1 IDI1 PCDH17 MAD1L1 TUBA1A IGFBP6 AKAP6 CSTF2T MXD1 UQCC1 SLC37A3 LIMK2 DDX24 EPHX1 FAM20C PPP1R26 CHAF1B MSANTD4 STXBP6 CITED2 ADGRG1 ME2 RIPOR2 AIDA CCDC8 WDR45 ALDH1B1 RAD51AP1 SMTN GRAMD1A MAGED1 QKI RHOC NR4A2 FAM20A GUCD1 ZNF618 USP42 LY6E GUCY1A1 CLEC3B PLEKHM1 PITPNC1 SCARB2 ADAMTS6 MSANTD3 ZDHHC12 PUDP PTMA EBP FRMD8 TRHDE LGALS3BP ABCB10 SPAG17 MEX3B FZD1 FLRT3 DHX57 C11orf71 KLF3 AKR1B1 GPC4 USF1 DNAJB9 SRP68 SOBP SSH2 ZNF77 SIX4 FDXR TVP23C GSK3B BIN1 TENT4A ZNF287 TMEM109 PSIP1 SLC2A9 FLNC MVP HOXD10 IKBKE TRIM5 ADAMTS19 FES WAC MINPP1 KRT19 TRAPPC9 CYP2U1 CHCHD3 PLSCR4 PLPP3 COL6A3 HSCB TIMP3 NFATC4 SEMA3A TFAP2C SMC4 SCN1B TTLL7 MRPL15 TCIM STBD1 ECM2 MARS1 TYMP AOX1 MPHOSPH8 PLAAT2 YWHAB SLC25A30 POLB TPBG EPDR1 CYTH3 PALM3 AKR1A1 ARHGAP17 ANKRD9 PID1 LRIG3 RSU1 APOBEC3B STMP1 MFSD12 STOML1 SYT11 NECTIN2 EEF1AKMT4 KHDC4 P3H3 RNF141 IFIH1 GOLM2 SEMA4C PYCR1 GRB2 ARID4B SNAI2 DDIT3 SRPRB FHOD3 ST13 SEL1L TARBP1 ZC2HC1A ARL6IP5 SERPINF1 POSTN SEPHS1 ANXA11 DYNC2H1 FBLN5 CPZ MAPRE3 MTSS2 TGFBR2 FZD9 MAP9 EGFL7 IL32 NLN ZNF696 AP5B1 LTBR ANKZF1 SACK1H FAH PTPA CSRP2 CSF3 MMS19 SYNC LTBP1 PLEKHA4 GCNT3 CH25H SSRP1 FRMD4A LMF2 CANX PTPRA TACC2 PRSS12 DHX36 ADCY4 ASPHD2 HERPUD1 HMCES STMN2 SLC25A25 BAZ1A CNPY4 EEF1E1 TFDP1 SAMD11 ALPK2 F8 AFAP1L1 MOCS2 SLC2A3 ITGB5 MYH10 EPRS1 CEP290 MRPL32 EIF4A3 ITPKB UAP1L1 GSTK1 AHNAK2 ARMH4 ZNF217 SYPL1 SERPINH1 KLF13 PTPN12 LIMA1 CCDC92 STARD3NL LRP5 NDRG1 SPATA2L AGRN DNAH7 ABCC5 PSMC5 CDK1 HFE FTH1 MGP PCDHGC3 TPM3 RGCC TNFAIP8 TMEM14C KDM6A PNP RAB13 NECTIN3 DNAJC10 EDC3 PHTF2 LACTB BBS10 RAB3IL1 GSTM5 MBD5 TUB RBPMS GMEB1 SECTM1 ZCCHC7 PSMA2 ELOVL4 ITPRIPL1 MAP6 OAT NOCT ITGA11 MBNL2 PSMD11 SHF YIPF2 TMEM176A OCRL OCIAD1 TOB2 THOC1 XRN2 NBPF3 C6orf89 FOXF1 KBTBD6 MRPL17 COX15 ERICH3 SPIDR PTGES OSTM1 DAB2IP PLAT M6PR EFEMP1 C1QTNF5 DBF4B BMP1 ELMOD1 NR4A3 PLD2 JHY IRF2 AGPS COMT CHST11 RASSF1 TRAPPC14 ZNF22 TMEM106A DTNA TWIST1 NRG1 PSMC3IP MLLT3 RGS3 CHN1 HNRNPA1 COL27A1 TMEM200A TBX2 HLA-E PSME2 OCIAD2 SLC22A5 MELTF TNFRSF1A RCC1 ENPP5 LRP11 MSMO1 RESF1 SOCS2 ABCC3 CXCL8 PHF2 ZNF74 RRAGB SLC4A7 OSBPL1A GALNS ZHX1 IARS2 DAPK1 IRAK3 LITAF BATF3 COLGALT2 MCM2 ALPK1 CYFIP2 HSPA2 E2F1 PPFIA3 THUMPD3 PIAS4 CXCL14 IER2 LRRC15 ROBO4 MIIP RNF114 ZNF512B DNAJA4 IFI35 GCHFR LRP12 SRPK3 CD81 GAL3ST4 SCARB1 TP53I3 CLIC1 ATP2C1 NR1D2 PAPLN NCSTN MAP3K4 APOBEC3C SART3 ACSF2 TIPE3 AARS2 FYTTD1 DLL1 CEP126 KLF9 ERLIN2 APOD ELAPOR1 RNF13 ACKR3 PDZRN3 UQCR10 MAN1C1 PPM1K NRG2 MESD PATL1 AGTPBP1 ARL8B TNS3 APOBEC3G MFSD1 ROBO2 COL7A1 GRK3 PFKFB4 RIMBP3 PLEK2 PPIC PEG10 THEMIS2 WIPI1 UBE2O CREBL2 CCDC80 COL4A5 TXN FUNDC2 FDFT1 ZFYVE9 FBXW10 BST2 CCL8 DNM1 BAG1 RFX5 ENPP2 SHFL SSC5D EDNRA TKFC KLF4 EBF3 MAP10 SFRP4 FEN1 IER5 BLTP1 MLKL PARP12 TNS2 CNN1 PTPRF TMEM25 ARHGAP27 PODXL2 GBP2 GASK1B GGT5 UCHL1 GPRASP2 NT5DC1 AMPD2 ACE RHOA PRDM8 SIRT1 LSM14B SPRY2 PACSIN2 LZTFL1 HMG20B RSAD1 MAOA MCTP1 PCK2 WWTR1 VEGFC MMP15 PC EVC2 TSHZ3 ST6GALNAC6 ANKRD13B ISG20 GGT1 SMAD7 ZMIZ2 CILP2 MPST SGSH CMTM3 MAX NIPAL4 CRAT IL12A ZFP36L2 RHOB PNRC1 EEIG1 TMEM132A RIPOR3 MAN1A1 TSPYL2 PGD CXCL6 MRFAP1 BOC VAMP4 STK25 SPTLC1 MGLL MICU3 SEPTIN6 HDAC4 PLPBP BLTP3A DAP TMEM59L HMOX1 EMILIN2 LGALS8 CYB5R2 AP1G2 DYSF MAPK10 LRRN3 ESM1 NGLY1 BDKRB2 SAR1A CDC25B GSS BCL2L13 GIGYF2 MIOS IFNB1 GLRB ARHGAP21 BRCA2 ERAP1 NCK1 GDI1 TMBIM1 COX7A2L AK3 NEURL4 TRIP12 FDX1 MANF ITGBL1 CERS5 TNIK FBXO6 HERPUD2 ISG15 STAG1 KPNA2 NAGK TUBA4A PRR16 CXCL1 SYBU NXPE3 IGSF10 ELF1 PLXNB2 SLC17A5 MRPL52 MEF2D PCYOX1L OGFR EXT1 GTPBP1 NCAM2 ARMCX2 RHOJ C9orf78 FLOT2 HSDL1 NID2 QDPR KMT5A THBD ZDHHC9 ILK SMC2 TMEM106C DCLRE1A SMIM43 BBS7 SLC38A10 NUMBL AARS1 CXCL2 CNN2 DNASE1L1 CA12 IGF2BP2 ABI1 PENK NEDD9 MARK2 ATP1B1 PTS ATP1A1 STAT6 HAS2 STARD5 RPIA CUL4A CASP7 LOC102724023 ACTG1 NAALADL2 LAMB2 DOP1B CSTF2 OVGP1 AMD1 GCDH PRNP ZNF496 ADAP1 HBEGF HDAC7 SFI1 TRIM38 HMGCL ACADM NLRP1 MYOF GGCX RRAS2 ALPL VPS35L PDIA3 MYO1D FOXN3 BAALC NPC1 SLC38A2 PAQR7 EGLN2 RNF145 SHTN1 SMIM15 POLE SLC36A4 PCNX1 CEACAM1 UACA NAB1 UPP1 RFC1 BMERB1 JAK3 HOMER1 DNAJA1 BAHCC1 THBS1 AGPAT3 CUL7 RAD23B PHGDH GNPAT EMP1 TIMP1 MLF1 RBM12 SLC22A23 NEFL EPAS1 RAB31 TM7SF2 RIC1 BCL2L1 SRXN1 MTMR11 CYP2W1 SETX CD164 CCDC112 IFIT2 GALT COLGALT1 ICAM1 PCDH9 ZNF76 CKS2 TUT1 RPGR RBMS1 RBCK1 STK26 EXD3 PRSS35 CAP2 RSPO3 RUBCNL TP53 CDT1 INHBE HSPA4L LPAR1 SPATA20 MTR SIPA1L1 MOXD1 COL24A1 YWHAG TPRG1L SNED1 INPP5F LOX UCP2 USP43 IDE MARCHF8 FBXL5 IRF1 HPF1 TOR3A CCNG1 G0S2 ARID5B DPYSL4 DORIP1 PLPP2 SMO VCAM1 PPP1R37 SLC49A4 IRAG1 SMYD5 RXFP1 PLEKHG4 MAPK6 HIRA CHST14 ZFP36 SLC25A37 PDIA4 RAB43 SRGAP2B PREX1 NADK SIPA1 TAP1 DHRS1 FLCN RBM38 SRD5A3 HDAC5 PSMD3 SELENBP1 LTBP3 DNAJB4 ABCC10 SAMD4A SPTLC2 IGFBP7 ACOD1 CCDC97 GTF2H2C PRXL2A DPY19L4 MASTL CDO1 KLHL38 ATAD2 ITGA1 NFIL3 RABL2B CROT EHMT1 AMPD3 HECTD1 DYRK2 CPM ZBED1 ASNS DIPK1A UBE2Z MIPEP NETO2 NES MAP3K11 TLE4 JAK2 ZDHHC7 SLC35H1 KIF16B IFITM2 ASB13 BLOC1S2 RAB22A IFI30 MCAM PGM3 FAM13A CPED1 SARAF CEBPB SIAH2 SUMF2 DTL ADGRE5 SIL1 PMVK KIAA0319L ETV7 ARPC5L TECPR2 PLEKHG2 SPATA18 OLFM2 ADAM8 ERBB2 SERP2 MACROH2A1 MIS18A MGAT1 ABHD12 SAXO6 TBX4 ANGPTL4 PTGDS FAIM2 SNCAIP GALNT11 HES1 GSDMD CNDP2 RFK STRADB NAGA CDC42EP2 HECTD3 DOCK3 PTX3 PACS2 DUSP7 ARPC5 ELMO2 KARS1 ANKRD10 HSPA5 CACNA1C WARS1 SCML1 AVPI1 ADISSP KRT75 NAAA STAP2 ERG28 CENPU PPIB ABTB2 KCNE4 ITGA4 LDB1 ETV1 PPP1CA CBX1 TOP2B TBL1X SEMA4B CYP51A1 SLCO3A1 ULK1 SHROOM3 IGFBP5 CCDC117 MED29 GAA KIF26B MMP27 ABLIM3 TOB1 LAMTOR3 CD83 SALL1 SCARA3 RBL2 SLC16A6 SEC14L2

Column: supp_gad.319475.118_Supplemental_Table2_.xlsx-Table_S2-Gene_Name
Caption: Supplemental Material
Genes (1369): ARID5A BAHCC1 DOP1A ROBO4 SCML1 MAGED1 R3HDM2 LTBR TLE4 FLOT2 STAG1 PLSCR4 ARMCX2 RAB31 COMT MYH10 SIPA1L1 RFC1 SMYD5 ZDHHC7 PPM1H LMBR1 SETX THBS1 HFE NID2 BZW2 MPHOSPH8 TWIST1 BBS10 ZFP36L1 MAN1C1 GALNT14 TMEM106C PFKFB4 EMP1 SAMD4A KDM3A SLC36A4 TARBP1 SOX9 SAMD11 TP53I13 UBE2O ACVR1 POMGNT1 PPP1R26 TNFSF10 TACC2 MCM7 CDH2 CKB MYOF ELMO2 KHDC4 THBS2 PRSS35 LGR4 SRPRB ARL8B RASSF1 LRRN3 UBL4B EHMT1 SERPINF1 IFI30 IER2 MTSS2 SUMF2 PLAT PARP1 RBMS1 DORIP1 RAD23B FRMD8 PTGDS C3AR1 PMVK CUL4A SLC37A3 MASTL ANTXR1 RRAS2 UBXN2A HMOX1 PALM3 LSM14B PARP4 CYP27C1 TRIP12 PPIC ROBO2 MANF PELI1 PLEKHG4 MEF2D CHAF1A GOLPH3 TMEM260 IGFBP7 CARD19 NR4A2 COMMD9 ARPC5 ADAM8 INPP5F VSIR SEL1L PLPPR4 LITAF PATL1 NLRC5 LONRF1 TMEM109 PCDH17 ESM1 CORO2B COL4A5 PARP12 ADRM1 PTMA SLC25A25 UACA TFPI2 NAB1 PPL CDC42EP2 PPFIBP2 RIPOR3 THEMIS2 RAD51AP1 EPHX1 GCHFR CYP2U1 KRT34 TRAPPC9 PLOD3 RFX5 EBP CD38 RBM23 PSD3 CCL8 PGM1 APOBEC3G LTBP3 MAN1A1 MAP4K4 MTR CXCL8 LMF2 TNFRSF1A KCNAB2 GGCX TBX3 GCDH TAP2 POSTN GSS HLA-C SACK1H SLC38A10 DPY19L4 TM7SF2 FSTL3 APOL3 ME2 QDPR OCRL NGLY1 AKR1B1 LSS ACTG1 RNF13 PRSS12 ADCY4 CXCL2 FMO1 ELL3 IRAG1 ANXA11 TGFBI HMGCL GLIS2 ACSF2 IFT57 AK3 SMCHD1 TNIK CSTF2 GFPT2 BLCAP SREBF2 LIMK2 SLC49A4 PLEKHA4 NLN LMCD1 MAT2B FECH TBL1X C1RL NUP62 FAM50B C6orf132 BTN3A3 FBN1 AGRN KRT75 CSTF2T ANKRD10 TYSND1 KCTD12 ATAD2 FUBP1 MAF GUCY1A1 HSPA4L PRNP CTNNBL1 DIPK1A SOCS2 DOP1B ZNF496 KDM6A DHX57 TUT1 TRIM26 SOBP B3GALNT1 TMEM200A YIPF2 LIMA1 FAM20C CXXC5 FAIM2 SLC22A23 ZNF618 CD81 ICAM1 PROCR LGALS8 TIMP3 TMEM59L PLEKHA8 CPZ POLB NSD2 OGFR FAM53C CDIPT ITGB5 RUBCNL SCN3A SART3 ZFP36 CAP2 TMEM179B SMN1 MRPL50 BOC PCGF5 ZBTB38 ATP2C1 FHOD3 SCG5 GMEB1 EPAS1 NOD2 IGFBP3 NEURL4 NUMBL DAB2IP FAM180A TRIP6 PODXL2 MCM5 ITGA1 SLCO3A1 HSPA5 NEFL DDIT3 KTN1 ASPHD2 ABCC10 HACD4 GTPBP1 PPM1E BAZ1A SMAD4 FAR2 S1PR3 BRCA2 CLEC3B CSRNP2 DBF4B FIBIN ATXN7L1 LARP4B FLCN STMN2 HADH CASP7 NECAP1 FES ITGA8 MAPK6 TMEM14C BDKRB2 GCNT3 HSDL1 MRGPRF ADAMTS19 SFRP4 ZNF287 CCDC97 WARS1 DHCR24 PRR16 MEX3B SCRN2 MXD1 SRD5A3 FUCA1 PGM3 MCTP1 HERPUD2 SIPA1 AMACR RXFP1 ZCCHC24 RESF1 SPATA20 GRAMD1A EVC2 PPP1R18 MAPKAPK2 KARS1 SMAD7 SPTLC1 ZNF385D CCIN DTL VPS35L SPRY2 PLK2 RABL2B CWF19L1 CAMK2G WSB1 MEDAG ALDH1B1 TSPYL2 NUDT11 TP53I3 THOC2 PYCR1 IKBKE ACTA2 PTPN12 WDFY1 CNP SSC5D MACROH2A1 PCYOX1L AGTPBP1 SLC2A3 GSTM5 HDAC7 RBPMS COL27A1 ABCC9 GCLM PSMC3IP GBP2 FHL1 TRAPPC14 PPP1R9B VEGFC ARID5B LIF UNC93B1 BATF2 CRAT ZBED1 MMP15 FEN1 SAMD9L FZD1 CTDSPL2 EXT1 THUMPD3 TVP23C UCHL1 PPP1CA NFATC4 WWTR1 SHTN1 FUNDC2 MAOA JHY FZD9 COLGALT1 SLC4A7 TBCB DNPEP CD46 NEDD1 ADISSP SECTM1 ZNF462 SCARA3 PTPRA UPP1 LPAR1 H2AC6 GLO1 CA8 FBXO10 CH25H C11orf71 EDN1 SIX4 DPYSL4 ADAMTS6 SERPINH1 INTS12 HERPUD1 CXCL1 SIL1 TBCK TCF7L2 SFRP1 IRAK3 PPIB TPM3 GAL3ST4 SMURF1 KREMEN1 FAM20A MIIP PDIA4 MBD5 ARHGAP21 PLPBP TFAM SYBU SEMA3A LGALS9 LRRC8C BAG1 SNAI2 GALNT11 SAP130 PRICKLE1 TOB1 PRKACA VPS54 GSDMD HMG20B ZDHHC9 SFT2D2 P4HA1 RGCC IARS2 IRAK1 TPRG1L TUBA1A RNF31 MAP3K4 PACSIN2 POLA2 L1TD1 BIN1 DOCK3 TBX4 TKT TIMP1 IGSF8 RPIA MLLT3 TRIL PLA2G4C USP28 BMPR1B H2AC18 A4GALT COX15 RAB3IL1 PSMD2 UTP20 CNDP2 IDI1 TNFAIP8 POLE LDB2 ITPKB BCL2L1 MCM4 KIF13A ACKR3 ABCB10 NQO1 ABLIM3 SARAF FOXF1 PGRMC1 RPGR PHF2 ARRDC4 SLC6A9 EPRS1 PGAP4 B9D1 PRKD2 ST6GALNAC6 RBMS2 SLC35H1 TRIM5 USP42 STXBP6 NDRG1 DDR1 SMTN SNED1 PTPRF FAM111B MORF4L2 LY6E NEDD9 SLC40A1 SPATA2L CEP126 TECPR2 RSPO3 GBE1 ITGA11 CUTC ETV1 CSF3 SLC17A5 UBFD1 SLC25A12 CHCHD3 PALS1 TNXB BLTP1 ASNS PAFAH1B3 ELN GOLM1 GBP3 MCAM GPC4 LACTB ARHGAP17 RGS3 SALL1 POLR3H CYFIP2 PSMC4 G0S2 MLF1 DHX36 CXCL14 UQCR10 DLGAP4 EEIG1 XPC SGSH GGT1 NPC1 ILK GALNS MSANTD3 LZTS2 MGLL TMEM62 INHBE ARSA TXN EGFL7 NAGK DHRS1 BST2 SRPK3 WASF1 MICU3 HOMER1 MGP TOR2A AMPD3 ETV7 GSTK1 CDC42BPB RHBDF2 ARL6IP5 PAPOLA DDIT4L TFAP2C NCSTN LIMCH1 PDIA3 CEBPB IGFBP6 E2F1 FABP5 TENT4A SNRK DYSF GALNT5 DDX24 MAP10 LAMB2 AOX1 EXOC4 SEMA4B TSHZ3 MLKL CTNNA1 DNM1 TOR3A NIPAL4 UAP1L1 RARA BPNT1 H2AJ MAPRE3 PSIP1 NADK SCARB1 TTLL7 C9orf78 AMPD2 PLEK2 AP5B1 BLTP3A C1QTNF5 PTGES GPRASP2 FDX1 DAPK1 DNAJB4 FBLN5 CPEB4 GRWD1 PC MTA2 EMILIN2 MESD CENPU VIM PTK2B BBS7 UBASH3B MELTF NECTIN2 CDH6 HEATR5A GDI1 MSMO1 OCIAD2 LMO7 RECK PPP1R37 M6PR ABHD12 GTF2H2C_2 DNASE1L1 GALNT7 WASHC4 FTH1 WIPI1 IPO5 MPP1 BAALC HEATR6 PLAAT2 CREM DNAJB9 THOC1 CERS5 SIAH2 NLRP1 SEMA4C ETAA1 STOML1 CDT1 TRAPPC1 CLDN23 IFIT2 CHST14 SPATA18 KLHL38 TLK1 ITGA4 ALPK2 EPDR1 VASN VCAM1 USP43 CORO6 SYT11 RHBDF1 TAF5L TRIM16 GBP1 SAR1A CLIC1 CD164 COL6A3 DNAH7 KBTBD6 WDR45 AFG1L ARSI PTPA MFSD1 PDCD2L TGFBR2 RFK SRPK2 MAMDC2 CCDC8 NETO2 ARMCX1 ELF1 OVGP1 ACO1 ARID4B HPSE AP1G2 UBN2 RIPOR2 LOC102724023 KBTBD2 MRPL52 NUP50 ACSL4 PPIP5K2 ARHGAP27 TMEM132A ACADM AKR1A1 SMIM15 STK26 NEMP1 GLE1 NAAA FGFRL1 GPRC5A ACYP2 ST3GAL5 SSRP1 SOCS5 OLFM2 ZNF696 PCNX1 EDNRA SLC22A17 SAXO6 PSMB8 IRF2 SEPHS1 MTMR11 KIF3C MFSD12 RBL2 AKR1C2 MMS22L PPFIA3 ZNF512B C6orf89 ERBB2 PTPRN GALT PSMC5 ABCC3 GRIK2 GUF1 NPM3 SLC2A9 TMEM25 CCDC117 CNPY4 APOBEC3C ZMYND8 CBX1 HNRNPA3 NAGA EFEMP1 FOXN3 PNP QKI HDHD5 RIC1 RBM38 SATB1 MRPL15 SERP2 GNPAT ZHX1 INHBA MMS19 DGKI FRMD4A SHFL MMP27 DPH7 SLC25A28 PSMD11 STARD3NL METTL17 LTBP1 PPM1K SPTLC2 XIRP1 EDC3 CUL7 P4HB CNIH3 PENK LGMN SFMBT1 PSMA2 CEACAM1 ZNF77 HYOU1 FAM13A CD163 OGFRL1 KPNA2 PHGDH CXCL6 CNN1 KCNE4 ABCF1 SP140L RNF145 CYP27A1 ZNF263 IDE GSK3B TFDP1 MAGED4B ZNF22 ENPP2 TBC1D1 PLEKHM1 PSEN1 SLC23A2 YWHAG LOX TMEM176A ISG15 OSBPL1A SRRT ADGRG6 HMGN1 NHERF2 UCN2 TIPE3 ABI1 MPST NFIL3 JAK3 CANX TAPBPL MAP3K11 GOLM2 NR4A1 NOCT AHNAK2 AKAP6 CSRP2 PITPNC1 NID1 KLF4 EBF3 SDCBP RNF167 NCOA7 PREX1 MOXD1 ANGPTL2 HECTD1 CMTM3 PRXL2A RAB22A CCDC25 TMOD2 RPS6KA6 HAPLN3 MCU ELFN1 COL6A6 AARS2 GASK1B IGF2BP2 ABHD16A MAP6 CARHSP1 LYST BMP1 STK25 CD83 ZC2HC1A HOXD10 COL7A1 STAT6 KPNA4 PID1 HTATIP2 ADAM23 ALDH3B1 IL15RA HECTD3 FAM131B SYNC CREBL2 EGR2 HLA-F CACNA1C RHOB BATF3 FDFT1 HSPA2 MCM2 SLC25A30 TOB2 CD40 DAP TTC38 ABHD4 RRAGB MAPK10 SLC16A6 MRFAP1 OAT RARS1 KIF16B MAX ACOD1 PSME2 SLC25A37 TP53 DNAJC10 VAMP4 SLC22A5 PLPP2 TKFC HES1 DCLRE1A FUT8 ALPL BCL2L13 FHL3 BIN3 CYP51A1 FDXR UNC13B TRHDE CYP2W1 MED29 LRP5 SQSTM1 ZDHHC12 MOCS2 MRPL17 STRADB AGPAT3 DCUN1D3 TOP2B B4GALT2 IRF1 EFEMP2 AARS1 GCLC FSD1 WWC3 HNRNPA1 KATNB1 XRN2 ACE MICA CLGN SPECC1 LRRC15 ACOT7 RHOA SMO IFI35 PHTF2 ZFYVE9 ENPP5 JAK2 ARPC5L ZNF146 UBE2Z HAS2 SPAG17 UQCC1 RSRC1 BMERB1 GGT5 PDGFA IL32 STMP1 MBNL2 WNT11 THBD ERLIN2 CAD ADAM12 STARD5 WAC AGPS MARK2 EEF1E1 RHOC NR4A3 ZNF76 MYO1D SKIC3 PTS TUBA4A BTG1 SMC2 PCK2 TNFRSF11B ISG20 RIMBP3 TDRD7 LRP12 R3HCC1 FLRT3 RHOJ ANKRD9 CHN1 SSU72 NBPF3 ACKR4 RBCK1 NECTIN3 MISO1 TMEM106A TAP1 FBXL5 CILP2 IL12A LAP3 AMD1 HDAC5 IFNB1 RCC2 UCP2 MEIS3 HLA-E YWHAB AFAP1L1 GRB2 RAB43 POU2F2 POLD4 ABCC5 ITGA7 HLA-A PRDM8 HMGCS1 CCNG1 FAH TNS2 MAGI1 MSANTD4 PLEKHG2 KRT19 GRK3 PIAS4 DISP1 PDCL3 CLSPN CCNI SIRT1 LGALS3BP AZI2 ST3GAL4 NRG2 ADGRG1 GPC6 UTP25 CALM2 SFI1 TBX2 RCC1 ZCCHC9 KLF3 FBXW10 GTF2H2C THBS3 PCMTD1 ELAPOR1 TGIF1 PLXNB2 OSTM1 ANKZF1 IL1R1 AIFM2 TYMP PRRX2 USP25 ANKRD13B TMBIM1 SEC14L2 MAP9 SCFD2 APOBEC3B IGSF10 H2AC19 MIS18A CPSF1 GLRB ELOVL4 LARP6 SHROOM3 TRIP10 ING1 XPNPEP1 SHF LZTFL1 PLD2 SRGAP2B AIDA DISP2 CYTH3 ECM2 NR1D2 SCARB2 PEG10 GTF2I CCDC112 PDZRN3 CKS2 PLPP3 GIGYF2 HSCB DYNC2H1 ARMH4 CBLN3 ZNF217 PCDHGC3 TUB PELP1 DTNA CEP290 CNN2 C2CD5 PNRC1 ULK1 ATP1A1 ERICH3 ATP1B1 TWIST2 ABTB2 MATN2 NXPE3 RNFT1 VCP NES COMMD7 LPXN MRPL32 STBD1 CLIC4 SLC38A2 GAA PLEKHH3 TRIM38 HMCES SMIM43 H2BC12 ATL1 USF1 NRIP3 APOD TSNAX MGAT1 MT-ND5 SUCO SMC4 RNF114 DUSP7 COX11 MKRN2 COLEC12 SPP1 SUMF1 UBE2D2 SST KIAA0319L HMGB2 KYNU TMX3 PLPPR2 TGFB2 PGD EIF4A3 CEP104 THYN1 MIPEP PRKX NAALADL2 ZFP36L2 SRXN1 KLF9 KIF26B NCK1 FBXO6 SAE1 F8 DES NRG1 RUFY3 CDC42EP4 PSMB9 ZMIZ2 CHAF1B RNF141 DNAJA1 GSTM2 KCNS1 CXCL12 EXD3 PACS2 SMIM14 NAPRT TMEM123 CA12 TCN2 TNS3 KLF13 AVPI1 SELENBP1 HDAC4 RAB13 CPM SYPL1 CDO1 MAD1L1 PUDP HPF1 LY75 RAB11FIP3 IFITM2 RMND5B STAP2 AP4B1 KMT5A HIRA TIMP4 ITGBL1 SLC25A23 UBE2G2 ETS2 SUOX BMP6 EPHB1 MGAT2 LRP11 SPIDR RGL1 MINPP1 CDK1 PNMA1 SRP68 P3H1 JAZF1 NIPSNAP1 COX7A2L TMEM38B PTPRK ALPK1 FLNC LRFN5 IER5 ERAP1 PLEKHO2 ADGRE5 KCNS3 CDC25B SCP2 HSPA1A DLL1 OCIAD1 LDB1 TPBG CCDC80 ZCCHC7 NT5DC1 PCDH9 IGFBP5 ERG28 TCIM SNCAIP EHBP1L1 CCDC92 RBM12 ZNF74 ASB13 HTRA1 ANGPTL4 PAPLN ADAP1 GUCD1 ST13 GPX7 ITPRIPL1 COL24A1 SSH2 MORN4 SLC26A6 LAMTOR3 RSU1 HDAC6 PTX3 NUBP1 SLC15A4 CITED2 CYB5R2 TNFRSF14 IRS1 VSTM4 PAF1 CROT DYRK2 SC5D IARS1 NCAM2 GLUL RGS2 HBEGF DNAJA4 CHST11 BLOC1S2 EGLN2 HLA-B IFIH1 CPED1 PDIA5 SCN1B MIOS PSMD3 TTLL5 IFITM1 COLGALT2 SBNO2 PAQR7 SV2A PDZD2 FYTTD1 MVP P3H3 ADGRA3 CALCOCO2 CAB39L PLAU H3-3A RSAD1 LRIG3 ELMOD1
